Paper: PMC10599281
Source: Rummagene, which extracts columns of genes from supplementary tables. Genes are given as human symbols even where the study used another organism, and not in the table's order.

Column: CTM2-13-e1451-s001.docx-2-Table_Primer_sequences_used_in_in_this_study
Caption: demographics for HCC cohort‐1, HCC cohort‐2 and HCC cohort‐3 are provided in Supplementary Tables **S1**  Supporting information  Click here for additional data file
Genes (30): B3GNT5, FTO, CDKN2A, ATF3, STX6, AKR1B10, AFP, IL13RA2, NRG1, ROBO1, ALKBH5, CCNB1, ETS2, METTL14, IL6, TKT, ASPH, HNRNPD, METTL3, AQP3, EPHA2, WTAP, CCND1, SULT1C2, MYC, GAPDH, PHLDA1, ANXA10, HPD, TNF
